Paper: PMC10160663
Gene lists read by software from the paper's tables and supplementary files (Rummagene). Names were converted to human gene symbols, whatever the organism studied; row order is not kept.

Column: fped-11-1097062.nxml--Unnamed_1
Genes (11): ATP7B, SLC34A1, GATM, SLC2A2, ALDOB, CTNS, FAH, OCRL, HNF4A, NDUFAF6, EHHADH
